Gene lists read by software from the paper's tables and supplementary files (Rummagene). Names were converted to human gene symbols, whatever the organism studied; row order is not kept.

Genes (28): SPARC, CSRP2, BASP1, AP2M1, CD248, GRINA, SELENBP1, TMSB10, CCDC80, SOX4, CCN2, CTNNB1, COL1A2, ATP1B1, TPM1, BAG6, MAGED1, GALK1, MCM3, CDH5, GLUD1, SSBP3, TRIB2, NFKBIA, RBFOX2, FTL, GPX1, FZD2
Column: oncotarget-09-15984.nxml--Up_regulated_gene
Caption: expression and 176 genes (e.g. VEGFA, SMC4, and ABCC5) showed significantly decreased expression (Table **2**)  Gene expression profile of 8348 SOCS cellsGene nameSLC25A3VEGFAKLF9EFNB2CPEB2DDX3XABCC5SMC4PTBP2UBCSLC39A10CCNL1PKMMAT2ARSRC2ZBTB20PNISRMEF2APHIPUCHL5GSK3BTAOK1ZBTB44RASA1ATRXPPP4R2

Genes (26): MAT2A, PPP4R2, UBC, ZBTB20, PHIP, KLF9, PNISR, PKM, GSK3B, EFNB2, RSRC2, TAOK1, RASA1, DDX3X, ABCC5, VEGFA, ATRX, CCNL1, PTBP2, MEF2A, CPEB2, SLC25A3, ZBTB44, UCHL5, SMC4, SLC39A10
Column: oncotarget-09-15984.nxml--Unnamed_2

Paper: PMC5882312
